Paper: PMC6887651
Gene lists read by software from the paper's tables and supplementary files (Rummagene). Names were converted to human gene symbols, whatever the organism studied; row order is not kept.

Column: Table_1.xlsx-Sheet1-SRY
Caption: with BGI-Shenzhen (Shenzhen, Guangdong, China). It contained the exon sequences of 792 genes ( **Supplementary Table S1**)  792 genes in panel based on NGS  Click here for additional data file
Genes (785): EXOSC2, RLBP1, CRYGS, CEP164, SOX2, NHS, ACTG1, POLG2, INPP5E, REEP1, RDH12, HOGA1, APC, CABP4, SMAD3, WDR19, GRHPR, MT-ATP6, CRX, APTX, MSTN, MYOT, B3GALNT2, CA4, GMPPB, ARMS2, NEUROD1, ERCC6, MYLK, DMD, ATP1A3, CHMP1A, CYP4V2, MYH7, GNPTG, CNTN1, CPAP, RDH5, CLRN1, BCOR, TCAP, STRA6, FYCO1, FOXL2, ANTXR1, EMC1, SGCD, GNS, LAMA2, LAMA3, SMPD1, ATP7B, TLR1, ADAMTS17, SLC7A14, RECQL4, RDH11, NR2F1, GNAT1, HSPD1, ATP6V0A2, TINF2, NAA10, ASAH1, WDPCP, POLR1C, CNGB3, SGCG, CFI, MYOC, CDHR1, KERA, NEK2, ROBO3, ASPM, PEX26, NFIX, NOP10, AP3B1, ATF6, MFSD8, CDH3, PXDN, TRIM37, PHF6, OPTN, CBS, OPN1SW, PEX16, CRYBA4, MTTP, LAMB3, HFE, PABPN1, CAV1, JAM3, SOX10, HMGB3, C2, ESCO2, OSTM1, ACVRL1, MIP, RS1, COX15, CDK5RAP2, ADAMTS10, SPATA7, LZTFL1, RBP3, TUBGCP4, OPN1LW, GALE, NEU1, NRL, TACO1, RARB, CYLD, PTCH2, DOK7, USH1G, CFB, ANO10, MSMO1, RRM2B, MCOLN1, GNAS, CRYBB2, DNAJC5, ASRGL1, CHST6, RGS9, NF2, HCCS, ZNF469, TRPV4, FBN2, SPTBN2, MITF, BLM, CHRDL1, MFRP, FGF10, FZD4, PRPS1, WHRN, GCM2, FLNA, VSX1, TSC2, ITGA2B, NSD1, CHN1, KRT12, GALNS, RP1L1, ERCC3, BBS7, ACTA2, BRAF, TACSTD2, ELP1, CRYAB, MSH2, HPS5, CTDP1, SALL4, GJA3, TREX1, FLVCR1, HYCC1, B9D1, ITPR1, TPM2, TTPA, COLEC11, POMT1, SPG11, CEP290, PORCN, PRSS56, TMEM216, KIT, RTN2, DUX4, TCTN2, CHRNG, COASY, PDE6H, NRAS, GDF2, PROM1, NTF4, ZNF408, GFER, FRMD7, KIF11, PEX7, FRAS1, CUBN, VHL, EBP, SF3B4, SEMA4A, PRPF3, IMPG2, GDF6, PTPN11, MKS1, BLOC1S3, FOXE3, TUB, HESX1, RAB27A, SLC4A11, IFT172, TAT, TFAP2B, CNGA3, CDH23, CREBBP, CSPP1, PPT1, FOXC1, EXOSC3, HARS1, OPA1, GALK1, LRAT, B3GLCT, ACTB, IRF6, MPZ, KIF7, MAF, C19orf12, TUBGCP6, SAG, CRPPA, ABCC2, HPD, NAGLU, RXYLT1, RNASEH1, DRAM2, DHCR7, CYP27A1, LRPAP1, FMR1, BBIP1, NPHP3, SETX, TRIM32, LMNA, ACBD5, LAMB2, SYNE2, RBP4, ACTA1, BBS1, TULP1, FKRP, SYNE1, PAX6, TEAD1, ARSL, AFG3L2, CCM2, GUSB, SGCA, MAPT, NR2E3, ELOVL4, PIK3R1, HSF4, MT-ND1, NDP, ABHD5, RPGR, GPR179, CISD2, RPE65, EPHA2, LRMDA, CLN6, PRKG1, PRX, OPA3, RD3, TUBB3, DNM2, TRPM1, CYP1B1, TPP1, NMNAT1, SELENON, PLA2G6, COX7B, GJA8, MFN2, CHM, ATP2C1, EYS, SLC25A4, C9, DRD5, ADAMTS18, ITGA7, WFS1, KCNV2, RARS2, TTBK2, TRNT1, PCARE, TMEM231, MAN2B1, BAP1, CLN3, CERKL, RP9, HMCN1, TP63, FA2H, CRYGB, CX3CR1, ZNF644, KIAA1549, JAG1, AGK, EP300, PLEC, NYX, MMACHC, KCNQ1, POMGNT2, PLG, PCYT1A, DTNBP1, ARL2BP, MKKS, TCIRG1, POMT2, ADAM9, GALT, MTPAP, PDZD7, SHOX, SLC26A4, PNPLA6, ABCC6, EDARADD, LMX1B, LCAT, CRYBA2, PAX3, POMK, DYSF, ABCA3, USH2A, TCTN1, TGM6, PRDM13, PITPNM3, ROM1, WDR36, EFEMP2, ZEB1, TFAP2A, HGSNAT, MCPH1, PEX1, AP5Z1, ARL13B, PRIMPOL, GUCA1A, EDNRB, DNAJC19, CEP135, FAM161A, EMD, PLA2G5, CRYGC, ZNF335, LTBP2, RAB18, PIGL, ACO2, TSC1, CTSD, CTC1, BBS4, PIKFYVE, XPA, TDRD7, CIB2, SEMA3E, GLB1, ARL6, MRE11, GALC, MANBA, PDK3, EFEMP1, BMP4, ATXN10, XPC, CRYGD, PAX2, VSX2, PLOD1, CEP250, OFD1, AGBL5, RYR1, CHAT, GRK1, GCNT2, SCN4A, GNPAT, CTSA, STK11, LYST, PEX6, MARS2, ALMS1, RAB3GAP2, BBS9, CC2D2A, IKBKG, CFAP410, LTBP4, IARS2, TTN, TBC1D20, DCN, WASHC5, MAP2K1, HSPG2, PEX14, LIM2, RCBTB1, SEPSECS, LAMA1, OAT, FSCN2, SOD2, POMGNT1, COL6A2, COL9A2, RHO, ERCC2, CNGA1, EDN3, BBS5, RP1, LOXL1, KCTD7, PANK2, FBN1, OCA2, WWOX, HGD, NOD2, ARSB, GFAP, CRYAA, KIF21A, PITX3, GJA1, COL18A1, MYH11, CPLANE1, B4GAT1, TMEM67, ADIPOR1, FGFR3, PRPF8, NBAS, PLK4, GUCA1B, TSEN54, ALDH1A3, FUCA1, SLC24A5, BEST1, RAB3GAP1, DMPK, MLPH, PTCH1, CHD7, HMX1, MID1, ITM2B, TSEN2, TUBA8, TLR2, AHI1, COL4A4, CEP152, TNFSF11, SLC45A2, FTL, CAPN3, AP4M1, TLR4, EPG5, EEF2, COL9A1, COL4A5, CNNM4, KDM6A, IDUA, WRN, BBS12, VIM, SLC4A4, POLG, STIL, FKTN, ERCC1, IFT140, KIF1A, STS, CRYBA1, VCAN, IFT38, HTRA1, SYT14, RB1, CHMP4B, SLC2A10, TGFBR2, SLC25A46, MERTK, ITGB3, PEX11B, TTLL5, PRPF4, UNC119, PEX5, ASB10, P3H2, SPG7, FHL1, NEB, GRIP1, MAB21L2, PEX10, RAX2, RAB28, FGFR1, TMEM138, ATL1, KCND3, SLC33A1, SALL1, GNAT2, WRAP53, GRM6, TSEN34, NIPBL, FREM1, COL4A1, PDE6G, CRYBB3, CFAP418, TTC21B, HDAC8, BLOC1S6, GBA2, PRPF6, HPS4, PTH, CLCN7, SLC16A12, BFSP2, GP1BA, VAX1, TMEM237, SLITRK6, RAD21, ATP7A, PEX13, UCHL1, OR2W3, AGXT, GPR143, ERLIN2, NPC1, CNGB1, FREM2, ABCA4, KIZ, DDX59, TCTN3, USH1C, MAK, IFT27, PEX12, SPINK5, SURF1, RGS9BP, RIMS1, PDE6C, ADAMTSL4, C3, LARGE1, ATM, TYR, RGR, KIFBP, ADAR, AGRN, CAV3, TGFBR1, CST3, BBS2, GM2A, TNFRSF11A, PRPF31, DHX38, PDE6B, AUH, B4GALNT1, ATXN7, LCA5, RP2, TTR, OCRL, GDF3, MC1R, KIF5A, UROD, KCNJ10, OTX2, TNXB, GJB2, SMC1A, COL3A1, RPGRIP1L, IDS, DTHD1, NPHP4, SOS1, CFL2, COL11A2, HK1, DBH, PRPH2, SIL1, SNRNP200, CACNA1F, ARL3, TPM3, KRT3, TTC8, GBA1, PEX2, HPS6, PDE6A, MAPKAPK3, CLN8, KRAS, KCNH2, NPC2, NPHP1, MTM1, TNNT1, DDHD2, PKP1, CEP41, FBLN5, PHYH, GRN, TWIST1, ANO5, UBIAD1, VRK1, SPP2, SLC24A1, COL6A1, TIMM8A, MTRFR, ANAPC1, AIPL1, IQCB1, KCNJ2, CTNNA1, SNX10, DAG1, SIX6, ADGRA3, COL2A1, PRDM5, CYP2U1, TCF4, ZNF423, PCDH15, HPS3, LAMC2, DHDDS, LRIT3, GUCY2D, ATP13A2, RTN4IP1, KCNC3, COX10, COL11A1, HPS1, ZNF513, INVS, ADGRV1, OPN1MW, PYCR1, TCOF1, HEXA, MYO7A, NHP2, IMPDH1, FGFR2, PRKCG, CRYBB1, IGBP1, TIMP3, POC1B, ACD, TERT, KLHL7, KMT2D, IMPG1, SMOC1, LONP1, HYAL1, ALDH3A2, ZFYVE27, LRP5, CFH, MVK, TMEM126A, CRB1, GNB3, ALDH18A1, NOTCH2, BFSP1, ABHD12, ZFYVE26, CACNA2D4, ABCB6, CYP7B1, IDH3B, BBS10, CLN5, TGFB2, TBX1, TYRP1, SNAI2, TOPORS, COL8A2, AGPS, RAF1, COLQ, TSPAN12, GABRB1, RPGRIP1, TGFBI, DHODH, SGCB, C1QTNF5, PHOX2A, SDCCAG8, CAPN5, SHH, COL6A3, NIPA1, PGK1, CTSF, CNBP, RAX, ERCC8, TGFB3, KCNJ13, PITX2, PRCD, DNA2, FAH
